Gene lists read by software from the paper's tables and supplementary files (Rummagene). Names were converted to human gene symbols, whatever the organism studied; row order is not kept.

Genes (1902): A2M, AAMDC, ABCA1, ABHD12, ABI1, ABI2, ABI3, ABLIM1, ABRACL, ACBD6, ACER3, ACP1, ACP2, ACP5, ACSL1, ACTA2, ACTB, ACTG1, ACTN4, ACTR2, ACTR3, ADA2, ADAM28, ADAM8, ADAM9, ADAMTS1, ADAP2, ADCY7, ADD3, ADGRE2, ADGRE5, ADH5, ADI1, ADIRF, ADM, ADORA3, ADPGK, AEBP1, AFDN, AHI1, AIF1, AK1, AKAP12, AKAP13, AKAP9, AKR1A1, AKR1B1, ALCAM, ALDH2, ALDH3B1, ALDH7A1, ALDOA, ALKBH7, ALOX5, ALOX5AP, AMDHD2, AMPD3, ANAPC16, ANKH, ANKRD22, ANKRD44, ANP32A, ANPEP, ANTXR1, ANXA2, ANXA5, ANXA6, AOAH, AOPEP, AP1B1, AP1S2, AP2A2, AP2S1, APBB1IP, APLP2, APMAP, APOC1, APOE, APOL6, APP, ARAP1, ARF3, ARF4, ARF6, ARGLU1, ARHGAP15, ARHGAP18, ARHGAP29, ARHGAP30, ARHGAP4, ARHGAP45, ARHGAP9, ARHGDIA, ARHGDIB, ARID4B, ARID5B, ARL1, ARL16, ARL2BP, ARL3, ARL4C, ARL5A, ARL6IP1, ARL6IP5, ARL8B, ARLN, ARMCX1, ARMCX2, ARMCX3, ARPC1A, ARPC1B, ARPC2, ARPC3, ARPC4, ARPC5, ARRB2, ARRDC3, ASAH1, ASH1L, ASS1, ATF4, ATF5, ATG3, ATG7, ATN1, ATOX1, ATP1B1, ATP1B3, ATP5F1E, ATP5MF, ATP5MG, ATP5PB, ATP6AP1, ATP6AP2, ATP6V0B, ATP6V0D1, ATP6V0E1, ATP6V1A, ATP6V1B2, ATP6V1C1, ATP6V1F, ATRAID, ATXN7L3B, AXL, B2M, BACE2, BACH1, BANF1, BASP1, BAX, BAZ1A, BCAM, BCAP31, BCAT1, BCKDK, BCL2A1, BCL7C, BDH2, BEST1, BEX2, BEX3, BEX4, BGN, BID, BIN2, BLOC1S1, BLOC1S2, BLVRA, BLVRB, BMP2K, BNIP2, BNIP3L, BOD1, BPTF, BRI3, BSG, BTF3, BTG1, BTG2, BTG3, BTK, C12orf57, C12orf75, C19orf33, C1QA, C1QB, C1QC, C1R, C1S, C1orf162, C1orf21, C1orf54, C2, C3, C3AR1, C5AR1, C5orf24, C6orf62, C9orf72, CAB39, CACNA2D4, CALD1, CALHM6, CALM3, CALR, CALU, CAMK1, CAMLG, CANX, CAP1, CAPG, CAPN2, CAPZA1, CAPZA2, CAPZB, CARD16, CARD19, CARD8, CARHSP1, CASP1, CASP4, CAV1, CAV2, CAVIN1, CAVIN3, CBR1, CBX1, CBX5, CBX6, CBY1, CCDC14, CCDC80, CCDC88A, CCL2, CCL3, CCL4, CCL4L2, CCN1, CCN2, CCNB1IP1, CCNG1, CCNI, CCR1, CCT3, CD14, CD151, CD163, CD24, CD300A, CD302, CD320, CD33, CD36, CD37, CD4, CD44, CD48, CD52, CD53, CD58, CD59, CD68, CD72, CD74, CD81, CD83, CD84, CD86, CD93, CD99, CDC42, CDC42BPA, CDC42EP1, CDC42SE2, CDH11, CDK4, CDV3, CEBPB, CEBPD, CELF2, CERCAM, CETN2, CFAP20, CFAP36, CFD, CFDP1, CFH, CFI, CFL1, CFL2, CFLAR, CHCHD10, CHCHD2, CHCHD7, CHMP1B, CHPF, CHST11, CHST12, CIAO2A, CIB1, CIMAP1B, CIRBP, CISD1, CISD2, CISD3, CITED2, CKAP4, CKB, CKLF, CKS1B, CKS2, CLEC10A, CLEC11A, CLEC2B, CLEC4A, CLEC4E, CLEC5A, CLEC7A, CLIC1, CLN8, CLTA, CLTC, CLU, CMSS1, CMTM3, CMTM6, CMTM7, CNBP, CNDP2, CNN3, CNPY2, CNPY3, COL18A1, COL1A1, COL1A2, COL3A1, COL4A2, COL5A1, COL5A2, COL6A1, COL6A2, COL6A3, COL8A1, COLGALT1, COMMD6, COMMD8, COMMD9, COMT, COPE, COPS6, COPS8, COQ2, CORO1A, CORO1B, CORO1C, CORO7, COTL1, COX4I1, COX5A, COX7A2L, COX7B, COX7C, COX8A, COXFA4, COXFA4L3, CPE, CPEB4, CPM, CPVL, CPXM1, CRABP2, CREBL2, CREG1, CREM, CRIP2, CRISPLD2, CRYAB, CRYL1, CSAD, CSF1R, CSF2RA, CSF3R, CSK, CSRP1, CSRP2, CST3, CSTA, CSTB, CTBS, CTHRC1, CTNNAL1, CTSA, CTSB, CTSC, CTSD, CTSF, CTSH, CTSK, CTSL, CTSS, CTSZ, CTTN, CUTA, CXADR, CXCL12, CXCL16, CXCL2, CXCL3, CXCL8, CXCR4, CXXC5, CYB5A, CYB5R3, CYB5R4, CYBA, CYBB, CYBC1, CYBRD1, CYFIP1, CYP27A1, CYRIA, CYRIB, CYTH1, CYTH4, CYTIP, DAB2, DAD1, DAPK1, DAPP1, DAZAP2, DBI, DBN1, DBNL, DCBLD2, DCK, DCN, DCTN2, DDAH2, DDR2, DDT, DDX1, DDX3X, DEF6, DENND2B, DENND3, DEXI, DGUOK, DICER1, DLG1, DMAC1, DMKN, DMXL2, DNAJC15, DNAJC19, DNAJC5, DNASE2, DNMT1, DOCK10, DOCK2, DOCK4, DOCK8, DOK1, DOK2, DOK3, DONSON, DPCD, DPP7, DPYD, DPYSL2, DPYSL3, DRAM1, DRAM2, DRAP1, DSE, DSTN, DTX3L, DUSP3, DYNC1LI2, DYNLT1, EBI3, EBPL, ECHDC2, ECI2, EEF1A1, EEF1B2, EEF1D, EEF2, EFEMP1, EFEMP2, EFHC1, EFHD2, EFR3A, EGR1, EHBP1L1, EHD2, EHD4, EI24, EID1, EIF1AX, EIF1B, EIF2S3, EIF3D, EIF3E, EIF3F, EIF3H, EIF3L, EIF3M, EIF4A2, EIF4B, EIF4EBP1, EIF5B, ELF1, ELL2, ELMO1, ELOB, EMB, EMILIN1, EMILIN2, EMP1, EMP2, EMP3, EMX2, ENAH, ENG, ENO1, ENTPD1, ENY2, EPB41L3, EPCAM, EPHX1, EPSTI1, ERG28, ERGIC3, ERH, ERLEC1, ERO1A, ERP44, ERRFI1, ESD, ESF1, ETF1, ETS2, ETV5, EVA1B, EVI2A, EVI2B, EVL, F13A1, FABP5, FAM114A1, FAM120A, FAM174C, FAM20C, FAM229B, FAM3C, FBL, FBLN1, FBN1, FBP1, FBXO21, FBXO32, FBXW5, FCER1G, FCGR1A, FCGR2A, FCGR2B, FCGR3A, FCGRT, FCHO2, FCN1, FDPS, FERMT2, FERMT3, FES, FGD2, FGD4, FGFR1, FGL2, FGR, FHL1, FHL2, FILIP1L, FIS1, FKBP10, FKBP11, FKBP15, FKBP5, FKBP7, FKBP9, FLI1, FLNA, FLYWCH2, FMNL1, FMNL2, FMOD, FN1, FNBP1, FNIP2, FOLR1, FOLR2, FOS, FPR1, FPR3, FRMD4B, FSCN1, FSTL1, FTH1, FTL, FUCA1, FUNDC2, FUOM, FUS, FXR1, FXYD1, FXYD5, FXYD6, FYB1, FYN, G0S2, GAA, GABARAP, GADD45A, GADD45B, GAL3ST4, GALC, GALM, GAPDH, GAPT, GAS1, GAS6, GATM, GBP1, GBP2, GBP4, GCA, GCHFR, GCSH, GDI2, GET1, GGA2, GIMAP1, GIMAP2, GIMAP4, GIMAP6, GIT2, GJA1, GK, GLA, GLG1, GLIPR1, GLIPR2, GLO1, GLRX, GLT8D1, GLT8D2, GLUL, GM2A, GMFG, GMIP, GNA13, GNA15, GNAI2, GNAI3, GNAQ, GNB1, GNB2, GNB4, GNG11, GNG12, GNG2, GNG5, GNL1, GNPTAB, GNS, GOLGB1, GOLIM4, GPCPD1, GPI, GPM6B, GPNMB, GPR137B, GPR155, GPR183, GPR34, GPR65, GPRIN3, GPSM3, GPX1, GPX3, GPX4, GPX7, GPX8, GRB2, GRINA, GRK2, GRK3, GRN, GSN, GSTK1, GSTM3, GSTO1, GTF2I, GTF3A, GUSB, H1-0, H2AJ, H2AZ1, H2AZ2, H3-3A, H4C3, HACD3, HACD4, HAMP, HAVCR2, HAX1, HBB, HCFC1R1, HCK, HCLS1, HCST, HDAC2, HDAC7, HDDC2, HDLBP, HEBP2, HEG1, HERPUD1, HES1, HEXA, HEXB, HIBCH, HIF1A, HIGD2A, HINT1, HIPK2, HK1, HLA-A, HLA-B, HLA-C, HLA-DMA, HLA-DMB, HLA-DOA, HLA-DPA1, HLA-DPB1, HLA-DQA1, HLA-DQA2, HLA-DQB1, HLA-DQB2, HLA-DRA, HLA-DRB1, HLA-DRB5, HLA-E, HLA-F, HMGA1, HMGB1, HMGB2, HMGN3, HMOX1, HNMT, HNRNPA0, HNRNPA1, HOOK2, HPCAL1, HPRT1, HSP90AA1, HSP90AB1, HSPA1A, HSPB1, HSPD1, HSPG2, HSPH1, HTATIP2, HTRA1, HYAL2, ICAM1, ID1, ID2, ID3, IDH1, IDH2, IER3, IER5, IFI16, IFI30, IFI35, IFI44, IFI44L, IFI6, IFIH1, IFIT1, IFIT2, IFIT3, IFITM1, IFITM2, IFITM3, IFNAR1, IFNAR2, IFNGR1, IFNGR2, IFT22, IFT57, IGBP1, IGF2, IGF2BP2, IGFBP2, IGFBP3, IGFBP4, IGFBP5, IGFBP6, IGFBP7, IGSF6, IGSF8, IKZF1, IL10RA, IL10RB, IL13RA1, IL17RA, IL18, IL1B, IL1R1, IL1RN, IL2RG, IL32, IL4I1, IL6ST, IL7R, ILF2, IMPDH2, INPP5D, INSIG1, IP6K2, IQGAP1, IQGAP2, IRAK1, IRF7, IRF8, ISG15, ISG20, ISLR, ISYNA1, ITGAM, ITGAX, ITGB1, ITGB2, ITM2B, ITM2C, ITPR2, ITSN2, JAML, JPT1, JUN, JUNB, KANK2, KCNAB2, KCNK6, KCNMA1, KCNMB1, KCTD12, KDELR1, KDM5B, KHDC4, KIAA0930, KIFAP3, KLF6, KLHDC2, KLHL5, KMT2E, KNOP1, KRT10, KRT18, KRT19, KRT7, KRT8, KYNU, LACTB, LAIR1, LAMB1, LAMB2, LAMC1, LAMP1, LAMP2, LAMTOR1, LAMTOR2, LAMTOR4, LAP3, LAPTM4A, LAPTM4B, LAPTM5, LAT2, LBH, LCP1, LCP2, LDHA, LDHB, LEPROTL1, LGALS3, LGALS3BP, LGALS9, LGMN, LHFPL2, LHFPL6, LILRB1, LILRB2, LILRB3, LILRB4, LIMA1, LIMD2, LIMS1, LIPA, LITAF, LMAN1, LMCD1, LMNA, LMO4, LOXL1, LPAR6, LPCAT2, LPP, LPXN, LRCH4, LRMDA, LRP10, LRRC25, LRRFIP1, LSM10, LSM2, LSM7, LSP1, LSR, LST1, LTA4H, LTBP3, LTBP4, LUC7L3, LUM, LXN, LY86, LY96, LYL1, LYN, LYPLA1, LYRM1, LYRM4, LYSMD2, LYZ, M6PR, MACROH2A1, MACROH2A2, MAF, MAFB, MAGED1, MAGED2, MAGEF1, MAGEH1, MANBA, MAP1B, MAP1LC3A, MAP1LC3B, MAP2K1, MAP3K13, MAP3K2, MAP3K8, MAP4, MAP4K4, MAPKAPK3, MARCHF1, MARCHF2, MARCHF6, MARCKS, MARCKSL1, MARCO, MAX, MBD2, MBNL1, MBP, MCL1, MCM5, MCOLN1, MCRIP2, MCUB, MDK, ME2, MEF2A, MEF2C, MEIS2, MERTK, MEST, METRNL, METTL9, MFAP2, MFAP4, MFGE8, MFNG, MFSD1, MFSD12, MGAT1, MGAT4A, MGP, MGST1, MGST2, MGST3, MICOS10, MIF4GD, MILR1, MIMS2, MINDY2, MIS18BP1, MLF1, MLF2, MLLT11, MLX, MMP2, MMP9, MNDA, MOB1A, MORF4L2, MORN2, MPEG1, MPHOSPH8, MPP1, MRC2, MRFAP1, MRPL23, MRPL32, MRPL33, MRPL51, MRPL54, MRPL55, MRPS26, MS4A4A, MS4A6A, MS4A7, MSI2, MSLN, MSN, MSR1, MSRB3, MT-CYB, MT-ND1, MT-ND2, MT1E, MT1F, MT1G, MT1M, MT2A, MTCH1, MTCH2, MTDH, MTMR14, MTSS1, MX1, MX2, MXD1, MXRA5, MXRA8, MYADM, MYC, MYD88, MYH10, MYL6B, MYL9, MYLIP, MYLK, MYO1B, MYO1F, MYO1G, MYO5A, MYO9B, MZT2A, MZT2B, N4BP2L2, NAAA, NABP1, NACA, NAGA, NAGK, NAIP, NAMPT, NANS, NAP1L1, NAXE, NBL1, NCBP2AS2, NCEH1, NCF1, NCF2, NCF4, NCKAP1, NCKAP1L, NCOA4, NDN, NDUFA5, NDUFB1, NDUFB2, NDUFB4, NDUFB9, NDUFS4, NDUFS5, NECAP2, NEK6, NELFCD, NENF, NET1, NFIA, NFIB, NFIC, NFIX, NFKB1, NFKBIA, NFKBID, NFKBIE, NHP2, NICOL1, NINJ1, NKTR, NLRP3, NME4, NME7, NMI, NNMT, NONO, NOP10, NOP53, NPC2, NPDC1, NPL, NPM1, NR1H3, NR2F2, NR4A1, NR4A2, NREP, NRP1, NT5C3B, NTHL1, NUCB2, NUCKS1, NUCLEOLIN, NUDT1, NUDT14, NUDT16, NUDT3, NUDT4, NUP214, NUP62, NUPR1, OAS1, OAS2, OAS3, OAT, OAZ1, OBSL1, OCIAD2, ODC1, ODF2L, OGFRL1, OLFML3, OLR1, OPTN, ORMDL2, OSCAR, OST4, OSTC, OSTF1, OTULINL, P2RX4, P2RY6, P3H4, P4HA2, PABPC4, PAFAH1B3, PAG1, PAK1, PALLD, PAM, PARP14, PARP9, PARVA, PARVB, PARVG, PAWR, PBX1, PBXIP1, PCBP1, PCBP2, PCGF2, PCNP, PCOLCE, PCYOX1, PDAP1, PDCD4, PDCD5, PDE4B, PDGFRA, PDGFRB, PDIA3, PDK4, PDLIM1, PDLIM2, PDLIM3, PDLIM4, PDXK, PEA15, PEBP1, PEG10, PERP, PFDN4, PFKFB3, PFKL, PFN1, PFN2, PGAM1, PGD, PGK1, PGRMC1, PHACTR1, PHB2, PHC2, PHF11, PHF14, PHGDH, PHLDA1, PHLDA3, PICALM, PIGC, PIK3AP1, PILRA, PKIB, PKIG, PKM, PLAU, PLAUR, PLBD1, PLD3, PLD4, PLEC, PLEK, PLEKHA1, PLEKHA2, PLEKHA5, PLEKHB2, PLEKHO1, PLEKHO2, PLIN2, PLOD2, PLPP1, PLPP3, PLS3, PLSCR1, PLTP, PLXDC2, PLXNC1, PLXND1, PMP22, PNISR, PNN, POGZ, POLD2, POLR2C, POLR2F, POLR2H, POLR2I, POLR2J3, POMP, PON2, POU2F2, PPA1, PPDPF, PPFIBP1, PPIC, PPIF, PPM1M, PPP1CA, PPP1CC, PPP1R18, PPP2R1A, PPT1, PRAF2, PRDX1, PRDX2, PRDX3, PRDX4, PRDX5, PRDX6, PRELID1, PREX1, PRKACB, PRKCB, PRKCD, PRKCI, PRMT1, PRMT9, PRPF6, PRR13, PRRC2C, PRRX1, PRSS23, PRXL2A, PSAP, PSIP1, PSMA4, PSMA7, PSMB10, PSMB3, PSMB5, PSMB8, PSMB9, PSME1, PSME2, PSTPIP1, PSTPIP2, PTAFR, PTBP3, PTGDS, PTGER4, PTGS1, PTK2B, PTK7, PTMA, PTMS, PTN, PTPN1, PTPN18, PTPN2, PTPN6, PTPRC, PTPRE, PTPRF, PTPRG, PTPRJ, PTPRS, PXDN, PYCARD, PYCR1, QKI, QPRT, QTRT1, RAB10, RAB13, RAB20, RAB2A, RAB31, RAB32, RAB34, RAB5C, RAB7A, RAB8A, RAB8B, RABAC1, RABGAP1L, RAC1, RAC2, RACK1, RALA, RAMP2, RAP1A, RAP2A, RAP2B, RAPGEF1, RARRES1, RARRES2, RASGEF1B, RASSF2, RASSF4, RB1, RBBP7, RBFOX2, RBM39, RBM47, RBMX, RBP1, RBPJ, RBPMS, RBX1, RCN1, RCN2, RCN3, RCSD1, REEP4, REEP5, REL, RENBP, RER1, REX1BD, REXO2, RGS1, RGS10, RGS18, RGS19, RGS2, RHBDF2, RHOA, RHOBTB3, RHOG, RHOQ, RILPL2, RIN3, RIPK2, RNASE1, RNASE6, RNASEH2B, RNASET2, RNF13, RNF130, RNF135, RNF144B, RNF149, RNF166, RNF181, RNF213, RNPEP, RNPEPL1, RNPS1, RO60, RPAIN, RPL10, RPL10A, RPL11, RPL13, RPL13A, RPL14, RPL15, RPL17, RPL18, RPL18A, RPL19, RPL21, RPL22, RPL22L1, RPL23, RPL23A, RPL24, RPL26, RPL27A, RPL29, RPL3, RPL30, RPL31, RPL32, RPL34, RPL35A, RPL36, RPL36A, RPL37, RPL37A, RPL38, RPL39, RPL39L, RPL4, RPL41, RPL5, RPL6, RPL7, RPL7A, RPL7L1, RPL8, RPL9, RPLP0, RPLP1, RPN2, RPS10, RPS11, RPS12, RPS13, RPS14, RPS15, RPS15A, RPS16, RPS17, RPS18, RPS19, RPS2, RPS20, RPS21, RPS23, RPS24, RPS25, RPS26, RPS27, RPS27A, RPS28, RPS3, RPS3A, RPS4X, RPS5, RPS6, RPS6KA1, RPS7, RPS8, RPSA, RRBP1, RREB1, RSF1, RSL1D1, RSL24D1, RTF1, RTL8A, RTL8C, RTN1, RWDD1, RXRA, S100A1, S100A10, S100A11, S100A13, S100A16, S100A4, S100A6, S100A8, S100A9, SAMD9L, SAMHD1, SAMSN1, SARAF, SASH3, SAT1, SBDS, SCAMP2, SCARB2, SCD, SCIMP, SCO2, SCPEP1, SDC2, SDC3, SDCBP, SDF2L1, SDHB, SDS, SDSL, SEC14L1, SEC31A, SEC62, SELENBP1, SELENOM, SELENOP, SELENOT, SELENOW, SELPLG, SEMA4A, SEMA4D, SEPTIN11, SEPTIN7, SERF2, SERINC5, SERP1, SERPINA1, SERPINB1, SERPINB6, SERPINB9, SERPINF1, SERPING1, SERPINH1, SEZ6L2, SF3B6, SFT2D1, SGCE, SGK1, SGK3, SGPL1, SH2B3, SH3BGRL, SH3BGRL3, SH3BP1, SH3BP2, SH3KBP1, SH3PXD2A, SHC1, SHKBP1, SHTN1, SIGLEC1, SIGLEC10, SIGLEC9, SINHCAF, SIPA1, SIRPA, SKAP2, SKP1, SLA, SLAMF8, SLC11A1, SLC15A3, SLC16A10, SLC16A3, SLC1A3, SLC25A19, SLC25A3, SLC25A36, SLC25A4, SLC25A5, SLC2A3, SLC31A1, SLC31A2, SLC38A1, SLC38A2, SLC39A10, SLC39A8, SLC43A2, SLC43A3, SLC4A7, SLC7A7, SLC8A1, SLCO2B1, SLPI, SMAD5, SMAP2, SMARCA1, SMARCB1, SMARCE1, SMCO4, SMIM26, SMIM7, SMS, SMTN, SNAI2, SNAP23, SNCG, SNRPD2, SNRPE, SNRPF, SNRPN, SNX10, SNX2, SNX20, SNX6, SNX8, SOAT1, SOD1, SOD2, SOD3, SORBS3, SORL1, SOX4, SP100, SP110, SPAG16, SPARC, SPARCL1, SPATS2, SPATS2L, SPCS3, SPG21, SPI1, SPON1, SPON2, SPP1, SPPL2A, SPRY1, SPTAN1, SPTBN1, SPTLC2, SQOR, SRGN, SRI, SRP14, SRP9, SRRM2, SRSF8, SSH2, SSPN, SSR1, SSR2, ST13, ST14, ST3GAL6, ST6GALNAC6, ST8SIA4, STAB1, STAC3, STAT1, STK4, STRAP, STX11, STX12, STX4, STX7, STXBP2, SUCO, SULF1, SUMO1, SUMO2, SUMO3, SUN1, SUSD6, SVIL, SWAP70, SYK, SYNE2, SYNGR1, SYNGR2, SYPL1, TAF7, TAGLN, TALDO1, TAOK3, TAP1, TAPBP, TASL, TBCA, TBXAS1, TCAF1, TCEA2, TCEA3, TCEAL1, TCEAL3, TCEAL4, TCEAL8, TCEAL9, TCF4, TCF7L2, TCIRG1, TCP1, TEAD2, TERF2IP, TET2, TFDP2, TFEC, TFG, TFPT, TFRC, TGFB1, TGFB1I1, TGFBI, TGFBR1, TGOLN2, THBD, THBS2, THEMIS2, THY1, TIGAR, TIMP1, TIMP3, TIPE2, TJP1, TKT, TLE1, TLN1, TLR1, TLR2, TLR4, TM4SF1, TM6SF1, TMBIM6, TMCO1, TMED10, TMED4, TMED5, TMEM106B, TMEM106C, TMEM107, TMEM123, TMEM14A, TMEM167A, TMEM176A, TMEM176B, TMEM205, TMEM219, TMEM263, TMEM45A, TMEM50A, TMEM51, TMEM70, TMEM9, TMEM98, TMEM9B, TMSB10, TMSB4X, TMX1, TNFAIP2, TNFAIP3, TNFAIP8, TNFRSF12A, TNFRSF14, TNFRSF1B, TNFSF12, TNFSF13B, TNNT1, TNRC6B, TNS3, TOB1, TOB2, TOMM20, TOMM7, TOR1AIP2, TPBG, TPD52L1, TPI1, TPM1, TPM2, TPM3, TPMT, TPP1, TPR, TRABD, TREM1, TREM2, TRIM14, TRIM22, TRIM56, TRIP6, TRMT1, TRPV2, TSC22D1, TSHZ2, TSPAN3, TSPAN6, TSPO, TSTD1, TTC14, TTC3, TTYH3, TUBA1A, TUBA1B, TUBA1C, TUBB, TUSC3, TWF2, TXNIP, TYMP, TYROBP, UACA, UAP1, UBAC1, UBALD2, UBE2D1, UBE2D3, UBE2E3, UBE2F, UBE2H, UBE2L6, UCHL1, UCP2, UFC1, UNC93B1, UPP1, UQCC5, UQCR10, UQCR11, UQCRC1, USF2, USP11, VAMP2, VAMP3, VAMP5, VAMP8, VASH1, VASP, VAV1, VCAN, VCL, VDAC1, VDAC2, VEGFA, VGLL4, VMA21, VMO1, VOPP1, VPS29, VPS51, VSIG4, VSIR, VTI1B, WARS1, WAS, WASHC4, WDR1, WDR13, WFDC2, WIPF1, WT1, WWTR1, XAF1, XBP1, YAP1, YBX1, YIF1B, YIPF3, YWHAB, YWHAH, YWHAQ, ZBTB20, ZC2HC1A, ZDHHC12, ZEB1, ZEB2, ZFAND1, ZFAND5, ZFP36L1, ZFYVE21, ZKSCAN1, ZMAT3, ZNF22, ZNF302, ZNF37A, ZNF385A, ZNF428, ZNF503, ZNF580, ZNHIT1, ZRANB2, ZSCAN18, ZYX
Column: mmc1.xlsx-Table_S3-DEGs_of_macrophage

Genes (14): CD14, CD74, FGL2, GPNMB, LYZ, PSMB9, RGS1, SAT1, SQOR, SRGN, TNFAIP8, TRIM22, TYMP, VSIG4
Column: mmc1.xlsx-Table_S5-M1_macroophage

Genes (17): ADAM9, ANXA5, CNN3, GALC, GJA1, HEXB, IL6ST, KCTD12, LXN, MAP1LC3B, OAT, SARAF, SDCBP, SH3BGRL, SPATS2L, TMED10, TOB1
Column: mmc1.xlsx-Table_S5-M2_macroophage

Genes (10): CLOCK, FOXO3, KLF3, MEF2C, POU2F1, RORA, SMAD2, SP1, SP3, ZBTB7A
Column: mmc1.xlsx-Table_S6-M1_top_10_TFs

Genes (10): CLOCK, CREB1, FOXP1, KLF3, RORA, RUNX1, SMAD2, SP1, TCF4, ZBTB7A
Column: mmc1.xlsx-Table_S7-M2_top_10_TFs

Paper: PMC11870195
